Paper: PMC11756023
Source: Rummagene, which extracts columns of genes from supplementary tables. Genes are given as human symbols even where the study used another organism, and not in the table's order.

Column: 13287_2025_Article_4134.nxml-Table_1-Primers
Genes (14): GABRB1 KCNA2 ANK3 SLC17A6 NES MAP2 NGFR SCN8A DCX GRIK2 GFAP GPHN DLG4 GAPDH
